Paper: PMC11247715
Gene lists read by software from the paper's tables and supplementary files (Rummagene). Names were converted to human gene symbols, whatever the organism studied; row order is not kept.

Column: ALZ-20-4461-s001.pdf-0-Disease_gene
Genes (5): C9orf72, TARDBP, TBK1, MAPT, GRN
